Source: Rummagene, which extracts columns of genes from supplementary tables. Genes are given as human symbols even where the study used another organism, and not in the table's order.

Genes (5): CYSLTR1, GPKOW, IRS4, MAGIX, RPGR
Column: ejhg201797x1.docx-0-Unnamed_0
Caption: Click here for additional data file

Paper: PMC5558180
